Gene lists read by software from the paper's tables and supplementary files (Rummagene). Names were converted to human gene symbols, whatever the organism studied; row order is not kept.

Genes (544): RPL10 RPL39 YES1 RPL26 SLC39A6 SLC39A8 CCL2 RPL35A RPL7L1 CDV3 MAP4 SNW1 MSN NFE2L2 ZNF207 JAK1 CD74 JMJD1C MEF2A RPL31 KYNU ETF1 SP100 MAP4K4 S100A9 DNAJA1 KDM6B ANKRD12 RPS29 NOP10 CYP24A1 EIF3A TERF2IP RPS6 SLC12A2 HNRNPH3 RPL36AL FERMT2 RABEP1 HLA-E PI3 SRSF4 WFDC2 HSP90B1 EIF1B KPNA4 MT-ND4L RPL34 PLPP3 NAA15 SLC34A2 SELENOS ARHGAP29 TFPI SF3B2 CLDN7 SERPINB1 MAP1LC3B GABARAPL2 JUND DNAJC8 RAB11FIP1 SETX RPS14 DDX21 EEF1A1 SLC25A37 NUCLEOLIN EIF1AX MTHFD2 ARID5B MT-CO1 PTPN12 RPL32 EEF1B2 RPS27A CXCL8 SQSTM1 CD46 PPP1R15A RPLP2 LAMB3 HLA-B CWC25 CHI3L2 SFPQ BRWD1 ANXA1 RPL10A LIMA1 PSME1 NUPR1 COMMD6 EPS8 IL6 TKT STMP1 RCN1 PPP1R12A HNRNPC ETS1 H1-2 ITGA2 ECE1 PHLDA1 CLU SRP14 CXCL2 ELOC HNRNPU IFI16 DDX24 RPS3A RPL37A SMCHD1 BZW1 DNAJC2 CLDN3 RDX ABL2 MT-CO2 SAA1 PRKAR1A RPS2 ARRDC3 MFGE8 TCF7L2 RPL19 CCT2 PLEKHS1 LCN2 PITPNB KRT19 MGP ROCK1 HNRNPF PNPLA8 EEF2 PTPRE RPL11 RSRC2 MCL1 PIK3R1 REL EIF3L RGS2 SKIL HMOX1 RND3 SCAF11 SERBP1 PPP2R2A TOP1 TAOK1 EIF2S1 CD99 GTPBP4 G3BP1 RPS25 PAWR SAA2 BAZ1B TMSB4X AKR1C3 UBE2D3 TCEAL9 PLIN2 CYCS CHI3L1 GNL2 BNIP2 CDC42 NCOA7 NASP TNFRSF12A ERBIN TAF13 PTPN1 CD63 PFDN4 B2M RO60 NQO1 RAP1B PLSCR1 YY1 EMP1 PERP BTG3 KLF6 RPL28 OLFM4 RPS11 ERRFI1 ELF3 RBMS1 TAF7 SEC62 NFKB1 C1orf21 HIF1A IL6ST XBP1 DSG2 AKAP13 CCL28 RAPH1 TM4SF1 SON HSPA5 ZNF644 FAM177A1 EIF5B HSPA8 TCIM ALCAM DNTTIP2 RPS28 RPS27 VIM HLA-A SLC28A3 APLP2 RBM8A LGALS1 DNAJB11 KLF9 S100A6 RPL36 N4BP2L2 SPTBN1 MRFAP1 CYP1B1 PRELID1 RPF2 MANF KRT23 RGS10 CXCL1 TNFAIP3 UFM1 SDCBP TLR2 SAFB2 CREBRF HSPH1 ITGB1 CXCL3 NFAT5 CCDC47 MBNL1 GABRP HNRNPA1 KLF5 PDZK1IP1 TNIP1 MAP3K13 RPS15A SPAG9 S100A8 LIF TMSB10 HNRNPH1 RAB7A DSC2 PRP4K OSBPL8 RPS9 SWAP70 MICOS10 SNX9 MT-ATP6 ATF4 EIF4G2 ELF1 CCDC93 SBDS STIP1 SESTD1 EIF4G3 RPS27L RPS23 RPL27A RB1CC1 WNK1 PNN ELK3 RYBP TNF RPS20 RPLP0 YWHAE PSTPIP2 STC1 MORF4L2 EBNA1BP2 COXFA4L3 CTSB RPS19 RPL21 UBC RHOB PDE4B RPL7A TXN MACF1 ANKRD30A RPS10 SEPTIN7 CEBPZ TPM3 POMP TSPYL2 CCDC50 RPL13 USP47 RBM28 CD2AP VMP1 SERPINE1 WSB1 DEFB1 RPL18A RPL23A LRRC75A ASPH RPL5 FTL PDIA3 TPR HYOU1 GPATCH4 S100A11 SPART GSPT1 KTN1 NDRG2 TNIP3 PRRC2C NUB1 SLK PICALM ARPC2 NUDC RPL7 RPGR NEDD9 RPL4 RPS4X TALDO1 HSPB1 ZNF638 RPS18 PNRC1 SMS SLC38A1 YBX3 UGCG TRIO PABPC1 RAI14 WDR43 DYNC1LI2 SLPI H2AC6 RPL12 BPTF AKR1C1 UGP2 AZGP1 CLDN4 STC2 MT-ND4 RPL36A SERPINB4 NFKBIB RPL13A ATP5MG NOP53 ADAMTS9 RPS8 LUC7L CDKN1A PNO1 DDIT4 GRPEL1 RPL27 PFDN2 ANP32A HMGA1 RPS13 FNBP1L KMT2A NPC2 ARID4B KMT2E TRPS1 RPL30 RPL41 EPCAM ATF6 RAN CD55 KRT15 PRDM2 PTPN2 MORC3 RACK1 KRT6B FKBP1A NNMT TACSTD2 RPLP1 LYN EIF1 TSPO YWHAG CNBP LDHB RARRES1 H2BC12 RPL14 CMPK1 ZFP36L1 ITGB8 ACTG1 MT2A ATP1B1 CHORDC1 BIRC3 RNF145 DHX36 RPL22 MAP1B WAC PEA15 GLRX TC2N TNFAIP2 SERINC1 LTF DDX3X GSTO1 FBXO9 ENO1 GADD45B TXNRD1 CHMP4B BDP1 ANKRD36C SFRP1 CDC37 TNPO1 SLC7A2 NOP16 ARL8B HIPK2 DNAJA2 SVIL SGK1 TPD52L1 NIPBL SAP30BP ILF3 SDC4 KRT7 DUSP6 AKAP12 RPL6 NFKBIZ ICAM1 ITPR2 CHD1 RPS3 MT-ATP8 FXYD3 TBC1D15 RPS15 EIF5 NRIP1 ALDH1A3 LRRFIP1 CSTB CCT5 SLC25A6 HEBP2 PCF11 ASS1 NSRP1 SLC4A7 ANXA5 UBL5 RPS12 PROM1 PLK2 ETS2 CDC42EP3 ANKRD11 RPL37 RPS5 RPL29 MGST1 YTHDC1 TBX3 CARHSP1 HSPA9 RPS24 RPL23 PRPF38B MT-CO3 PAK2 PHF3 SOX9 MMP7 DKC1 SLC38A2 CHD2 NIFK IER3 TPM1 SLC11A2 RPL3 FDCSP RPS21 RAB5A TOMM7 HSP90AB1 DUSP23 HSPA4 NOLC1 ARL6IP5 NOP56 CTSC OSMR BAZ1A PIGR PFDN5 BOD1L1 EHF TIMP1 CAPZB CD82 NCBP2 SLC26A2
Column: Table_1.XLSX-1-_NM_cluster_markers-Cluster_0_markers
Caption: Mouse pseudotime vs. CR expression. Arrow-of-time mouse pseudotime genes applied to genes expressed in CR cells  Click here for additional data file

Genes (697): ATP5PB CCDC50 TRIP12 FOSL1 EGR1 CHD1 PAFAH1B1 CHD2 OGFRL1 RTN3 ANXA5 PKIG CTNNA1 RYBP STC2 EZR RSRP1 ACTN1 YBX3 LGALS1 ELF1 GNG11 ASAP1 FAM241A RPL5 MRPS21 BTG2 PI3 ITGA2 POMP ATP5MC2 IMPDH2 DNAJA1 RPL41 RPL3 BHLHE40 MCTP1 IL6 RACK1 SKIL PTTG1IP ADAMTS9 RPL10 GCC2 MGP ADAMTS4 ALDOA ANGPT2 DST TOMM7 MGLL PSMB3 ZNF207 SYNE2 CLIC2 TRPS1 ARPC5L SLC34A2 TMEM258 ZFC3H1 UQCRQ SLC3A2 PLS3 PSMD8 S100A13 KIAA1217 TOB1 ERRFI1 FKBP5 STIP1 PDK4 EIF2S3 MCAM SQOR SQSTM1 RPS15 LDHB CEP170 CNST PARP1 FABP4 RLF ENAH SPARCL1 CDKN1A REEP5 RPS5 HIVEP2 CMPK1 GTF3A DAB2 MGST1 DSC2 C12orf57 RBBP6 AKAP12 FTL NDUFS5 C8orf33 CTSB TPM3 RPSA NDUFA11 PICALM EPCAM CHORDC1 ANKRD30A CD44 ACTR3 RPS19 ANKRD12 AFDN FOS MPHOSPH6 PATJ ATP5MF LAMC1 HIF1A RPS26 ATP1B1 TPI1 NDUFB9 ADGRL4 RPS27L ARID4B TXNDC17 KMT2E CDC5L SKP1 ANP32A CAPN2 NDRG1 ARID5B MYLK EEF1A1 SETX MBNL1 CEP350 SSR4 PEA15 RPL32 GTF2I TPM1 CBX3 PPDPF CXCL3 TMBIM6 CEBPZ ELK3 QKI PSMB1 TNFSF10 DNAJB4 MEF2A SETD2 COX8A CD93 SLC7A2 PPP1R15A SINHCAF RPS2 PRELID1 CALCRL SBDS RPS9 FKBP1A OFD1 MYADM HYOU1 RPS18 HLA-C CXCL1 LCN2 SDCBP PAK2 CHD4 RPL22 HSD17B12 CLEC2B CYLD ATF4 PPIA EIF1 SFPQ PPFIBP1 S100A10 SYNE1 PLPP3 KRT19 ITGB8 WAC PELI1 RPL18A AKR1C1 ATP5PD TFAP2A RPL29 TNFAIP8 EDF1 MED13 UPP1 FNBP1L DENR NDUFB4 NFKBIB RPL37 RAB7A ATP5F1A SPRY1 SLC25A6 TNIP1 ATP13A3 RPL28 PDZK1IP1 MEDAG TIMP1 NDUFB11 RPGR RCAN1 H2AZ1 CD59 ROCK2 DUSP6 RAB21 SPART TFPI2 ZNF267 KRT8 TFPI SNRPF MANF MAP4K4 HMGN1 ALDH1A3 RPL35A LDLR HSP90AB1 MACF1 NAA15 NDUFB6 HSP90B1 ATP1B3 TACC1 ALCAM RPL31 MRPS35 SLC38A1 TACSTD2 HSPH1 ZFAND6 IFITM3 NFAT5 IFNAR1 NRIP1 NHP2 HMGA1 RPL39 HSPB1 RPS14 KPNA4 RESF1 ANXA2 PTPN12 TNFRSF12A DSP S100A9 DIAPH2 ARPC2 COX5B PARP14 MT-CO1 DUSP1 RPS23 VIM SLC12A2 KDSR BRD8 UVRAG PLOD2 CSF3 PLIN2 TIPARP ZBTB21 HNRNPU NIPBL ASPH NASP HMOX1 RUNX1 DHRS7 CXCL2 DDX21 ERBIN SLK SPINT2 ANKRD11 PPA1 TIFA TXNIP SPCS1 PTPN1 USP53 ACTB ITGB6 TAGLN2 HLA-E WEE1 BPTF RPS3A PSME1 ICAM1 SAT1 WBP4 GLUL PNPLA8 PMAIP1 TBX3 RPL12 SSB FILIP1L TAF7 SAP30BP SMARCA2 RPS21 HSBP1 PTPN2 CXCL8 TTC3 AKAP13 TNPO1 STC1 SLC25A37 UFM1 FTH1 RAP1B PDAP1 MT2A VAMP8 COXFA4 PLK2 NDUFC1 RB1CC1 BAG3 PNP MYO6 NUFIP2 SAFB2 CHMP4B ZNF644 TNFAIP2 COX6B1 CDC42 RANBP2 COX6C ELOC CTSS RPL35 UQCRH FERMT2 H1-4 YTHDC1 PPP1R12A RPL4 FBXO9 PRRC2C TMOD3 ADK NUCLEOLIN YES1 SNX9 CD83 SDC4 SLC39A6 MAP1LC3B CCDC47 RHOC RPS10 HINT1 WWTR1 TNFAIP3 RPL6 ARPC3 ITGAV HMGN2 SASH1 RPL22L1 RPL8 TSPYL2 TIA1 OTUD4 IL32 S100A14 EFNA1 DSTN KRT6B BAZ1A CFL1 PITPNB PA2G4 RBM47 GOLGA4 ZMYND8 HLA-B ATP5MJ SAA1 CNN3 PFN1 LUC7L ZNF292 AZGP1 IFNGR1 ATP5MG STAG2 TMSB4X SFRP1 FXYD3 ANAPC11 ABCF1 CLDN5 BDP1 H2AJ ADSS2 MAP3K13 MMP7 RPS4X G3BP1 C1orf21 CHI3L1 IGF2 SERPINE1 APOL3 SOX4 DBI CLU ETS1 IER2 GADD45B NFE2L2 PERP CAPZA2 NDUFB1 TJP1 RPLP2 ATP5MC3 COL4A1 RPL36 KRT23 TXN ELF3 ELL2 FAM177A1 RAPH1 PTPRE PDCD4 HOOK2 KYNU BAZ1B NFIB CHCHD2 COX6A1 ZFP36L2 JMJD1C JAK1 TNIP2 CNKSR3 RPL37A SPTBN1 CBX1 MAP7 KMT2A EID1 RAPGEF5 CRIM1 PKM RAI14 WFDC2 NDUFA1 TCIM MAFF RPL27A IL6ST SELE LGALS3 ZFP36 ZNHIT1 DOCK9 FUBP1 EPS8 UBE2D3 F2RL3 OST4 KLF6 SP100 TXNRD1 TM4SF1 FGFR1 EHF PCF11 RPLP0 CALD1 PIK3R1 CARHSP1 RPL13 H1-0 CD47 SAA2 GLO1 SSR1 LAMB3 GABARAPL1 DNAJB1 NAV2 FBXO32 SNW1 ETS2 ANXA1 RHOB RAB11FIP1 DNAJB9 ELOB FDCSP TPD52L1 RPS11 UBA52 ZKSCAN1 GTF3C6 CDC42EP3 ARHGAP5 IFI16 B2M HLA-A BTG3 S100A11 RPS28 EEF1B2 DSG2 ACTG1 IQGAP1 LARP7 C1QBP RPL26 COMMD6 ATP5F1C TCEAL9 EIF5 TALDO1 RARRES1 FBXO11 HSPA8 GRPEL1 DDX1 MAP1B EIF1B CD46 OCIAD1 NFKB1 CDC37 CTTNBP2NL ROCK1 THBS1 NAMPT RAD21 RPS24 PDIA6 SWAP70 TAF13 CCDC186 ARL6IP5 NFKBIA GABARAPL2 NRDC NARS1 SERF2 ATF6 S100A6 APEX1 CFLAR TCF4 EMP1 KRT7 CLDN7 NQO1 RPS12 RPL10A RPL7 SNRPD2 ECE1 RPL15 KLF9 SLC4A7 SELENOM PEBP1 CREM STX12 CREBRF LIMS1 HSPA1A SARAF SOX9 BCAP29 SUPT6H NDUFC2 SMS ATP1A1 CDV3 LDHA ZC3H11A ACADVL SELENOS RALA ATP5IF1 UAP1 BIRC2 CASP4 HNRNPH3 KDM6B MAPRE1 MYOF OPTN RPS6 ATP5ME RSRC2 RDX CHD7 CEBPD GSTP1 SNRPD3 ZEB1 REXO2 RPL7A H1-2 IFI27 IST1 SPEN ENO1 PTP4A1 RPS8 RPL13A LTF RAD50 TKT ANKRD36C RPL36A SNRNP70 GLS DDRGK1 MT1X HEBP2 CLDN4 DNTTIP2 TSC22D1 CYTH1 ITSN2 IGFBP7 MT1E UQCR10 MSN NACA ACP1 RPS15A EIF3A COX7C MIF TBC1D15 RPS29 CD55 CLIC4 SRGN IER3 H2AC6 WNK1 GJA1 CD99 PARK7 SMARCE1 S100A8 MORC3 MAP4 NCOA7 ADAMTS1 SPTSSA RPL30 KLF4 RPL27 RPLP1 KRT18 ABL2 HSPA5 LIMA1 SLPI PPP1R15B LUZP1 RPL34 RWDD1 SPAG9 NEDD9 UGP2
Column: Table_1.XLSX-1-_NM_cluster_markers-Cluster_1_markers
Caption: Mouse pseudotime vs. CR expression. Arrow-of-time mouse pseudotime genes applied to genes expressed in CR cells  Click here for additional data file

Genes (580): SLC34A2 ATOSA BZW1 SERPINE2 DDRGK1 ITGA2 RPL34 ATP5MC2 ATP1B3 PSME1 RPL10 DDIT4 COX16 HYOU1 UGP2 JUN SSR4 TNFSF10 LGALS1 GTPBP4 EEF1B2 NRIP1 YBX1 MSI2 CD47 SELENOS IER2 SLC4A7 CXCL1 HMGN1 RPS7 S100P MBD2 GTF2I CDC5L MRPS15 NOP53 PRELID1 PMAIP1 PERP DAXX ATP6V1G1 RPS5 NFKBIZ CDH1 SSR3 PICALM NFKB1 NEU1 CYB5A DNAJA1 CALR PTPN1 CAPN8 YES1 DNTTIP2 SLC7A2 MLPH UGCG MT1X FDPS MCFD2 PABPC1 LGALS3 HINT1 DSTN TACC2 H1-4 RAI14 HLA-E UBXN1 AKR1C3 ARPC2 NDUFB4 PSME3IP1 ACTR3 KTN1 FBXO32 B2M DIO2 KDM5B SMC5 CHD1 RPS23 NFE2L2 MYO5C SPTSSA RAD21 SELENOP RPL19 TMC5 SERF2 EMP1 MMP7 ASPH IER3 AHR SLC12A2 TXN PPCS DAB2 COX6B1 HNRNPH3 EIF3E ARHGAP29 FKBP3 ROCK2 ZMYND8 G3BP1 OST4 CALM2 ZNF292 BTG2 TIMP1 H2AC6 PON2 RPS21 DHCR24 H1-2 PIK3R1 TNPO1 CEP290 NAP1L1 IFITM3 PDIA6 RPS3A RHOV CSTB SESTD1 PEBP1 RPS27A IL6ST SPINT2 NDUFV3 PHLDA1 ZFR S100A6 PDE4B ELK3 TRPS1 HLA-C CP ATP5MC1 BANF1 S100A8 MYL12B GOLM1 USP53 GBP3 ARRDC3 REEP5 RPS29 TAPBP JUND RBM8A MAP1LC3B SFPQ CHMP2A CA12 HMOX1 SLC39A6 INPP4B TIA1 CLINT1 PHLDB2 STIP1 EMC3 NDUFC1 RPS15A ANXA5 DNAJC12 FDCSP PLIN2 IFNGR1 SPCS1 CCDC47 TCEAL3 PRRC2C PACSIN2 MRPS35 PRLR NDUFA1 ICA1 TCIM SETX ZFAND6 SELENOW LDLR MYDGF CD2AP MEF2A GTF3A KYNU MT1E CXCL8 MAP7 ANP32A GCLM NDUFV2 ANXA1 MAP4K4 KIAA1217 MSN TXNIP ANKRD36C ATP5MJ CCNL2 CPNE3 RPS6 DBI DNAH5 BAZ2B CCAR1 TBL1XR1 RPL21 CARHSP1 DHRS7 PNPLA8 SLPI SGK1 ABRACL CXCL3 TANK ISCU CDKN1A HNRNPC RERE MIDN MT-ND6 CALU ACSL4 SEMA3C VPS36 MAP1B IRF1 EIF2S1 TNFAIP2 RPS16 PARK7 TPD52 MAPKAP1 SYNE2 TSPYL2 ATF3 ETFA MT-CO1 MBNL1 CFAP97 GSTM3 CIB1 RASD1 GSTO1 PPIB NFIC S100A10 NDUFB1 CAVIN1 ELOB MAP3K1 AKR1C1 CMPK1 S100A14 AZGP1 NSD3 CTSS RUNX1 GPX4 KRT6B CCND1 H1-0 CHI3L1 EFNA1 IFITM2 MIF VAPA CANX VAMP8 FXYD3 MTUS1 MBNL2 MRPL57 PRDX2 FBXO9 COX7C TBC1D15 BCAP31 CD46 TUBA1A BAIAP2L1 TMSB4X GLUL CLDN7 NOL8 PRKAR1A CLU EIF4G3 ELOVL5 NDUFB2 TXNL1 SQSTM1 SAP30BP RPS12 GBP2 BSG FBL S100A9 LRRFIP1 EPS8 ZKSCAN1 GABARAPL2 SNX9 ERBB3 UBXN4 CIRSR SOD2 SAA2 ACADSB ATP5IF1 DNAJC15 ARID5B HLA-B SAT1 FASN SOX9 SPARCL1 ATP1B1 CTNNB1 KRT8 SQOR NUCLEOLIN SOX4 MT2A KRT7 SCAND1 IFI16 SPAG9 CFLAR COX6C FOXP1 COX5B HSPA5 PHF11 LIMS1 MUCL1 IPO7 WFDC2 RBM6 MRPS21 COX17 TFAP2A CST3 PTGR1 KRT18 RPS20 HSBP1 PTHLH COXFA4L3 TPM4 ATP5ME PPDPF ODF2L VMP1 METAP2 TBX3 CFL1 H2AJ LARP7 HMGA1 FKBP5 WWC1 MPHOSPH6 SELENOM HERPUD1 GSTK1 LIMCH1 PDLIM1 ARL6IP5 WWTR1 TAF7 PRXL2A WEE1 CHMP3 DICER1 CLIP1 EIF4EBP1 PLIN3 IL6 RNF213 CASP4 DNAJB11 SBDS SVIL SYTL2 SH3YL1 RAP1B VIM CAPN2 PITPNB PARP1 UTRN BAZ1A TRIO BHLHE40 NPM1 ITSN2 MGST1 PKM IQGAP1 RPL5 EDF1 TERF2IP HIGD1A RSRC1 ADIRF MEAF6 XBP1 ACADVL BTG3 SDCBP ZNHIT1 SLC25A37 RARRES1 PAWR RDX HSPB1 ATP5PB ANXA2 MYO6 AKAP9 BBX ADAM10 RAD50 FTL TXNRD1 GCC2 SELENOK MANF CD55 RPS27L MYOF NUPR1 RPS19 WWP1 PTTG1IP RAB11FIP1 SPATS2L DLG5 RCAN1 CBX3 KMT2E PFDN2 MARCKS TSC22D1 LTF TCEAL9 ZFP36L1 PEA15 ZFP36 ADAMTS9 DYNLRB1 KRT19 HNRNPA2B1 SERPINE1 LMNA RBM47 SKIC3 RPS9 CYP1B1 RPL35A DUSP1 ARPC3 UQCRQ EGR1 DDX21 UGDH CEBPZ PNO1 IRX3 AKAP12 DUSP10 ACTB TCP1 PPP1R12A SKIL UQCR10 TMSB10 ITGB6 ENSA GTF3C6 CD151 FAM50A TFAP2B NAMPT RND1 FOS ELL2 EIF1B EZR LONP2 GNAS ANKRD30A PTP4A2 MBTPS1 ARHGEF38 BRWD1 HES1 HSP90AB1 RPS13 CYCS SH3BGRL PIK3R3 SNRPD1 MT-CYB SAA1 RPL30 JAK1 ITGB1 ETS1 NFIA HMGB3 GATA3 TC2N ATP5PF ICAM1 CLDN4 SMIM14 HNRNPA3 EIF1 ENAH JUNB PET100 TXNDC17 SLC39A14 PLOD2 PATJ TMEM59 HSPD1 TUBB IL32 HSP90B1 BIRC3 CD99 HLA-A RASEF ALCAM FAU ELF3 JMJD1C TCEAL4 NFIB SFRP1 DUSP4 ATP5PD TOB1 PSMA7 MUC1 FNBP1L CCL2 TPM1 LIMA1 PDCD4 CLIC4 EMP3 PLPP3 CTNND1 PDIA3 CD74 PHLDA2 SLC38A2 DDX17 ATP2A2 GOLGA4 RPS27 ZNF91 CALD1 ATXN7L3B SEC61G SWAP70 STC2 SPEN
Column: Table_1.XLSX-1-_NM_cluster_markers-Cluster_2_markers
Caption: Mouse pseudotime vs. CR expression. Arrow-of-time mouse pseudotime genes applied to genes expressed in CR cells  Click here for additional data file

Genes (713): ATP6V0B SMARCA2 LIMA1 LDHA WWTR1 PSMC1 CCT2 MYOF CNBP NDUFA6 NCOA7 TES PHIP RBM8A SYNCRIP TPI1 SSB ACSL4 KRT18 TMOD3 YWHAE SRSF4 RPL15 PSMB3 XRCC5 SNRPD3 RPS10 EIF5B YY1 NUDC PAICS GNAS MYO1B SFN CD59 MT-ND5 WDR43 MYO6 NIFK NOP14 CAV1 NFKBIA GART RSRC2 HSP90B1 IER3 SF3B6 VIM AK2 TPR RPL8 CDC42 SNRPE SNRPD1 MRTO4 C6orf62 HNRNPC HES1 HLA-C PFDN2 PAWR PCMTD1 CPEB4 DHX36 MTHFD2L HSPA4 SYNE2 RPL7L1 CLDN4 RARRES1 MT-ND6 CAPN2 MSN SVIL LSM14A EIF4A1 HLA-A SMS FKBP1A PNO1 RANBP1 DNAJA2 FDCSP PSMD8 ZFP36L1 EMP1 NAP1L1 GADD45B NFKBIZ TMA7 TARS1 SAV1 GSTP1 RBM19 P4HB EID1 CYCS RRP15 ARPC2 ETF1 RPS16 DFFA RPS2 ELL2 ARRDC3 SERP1 LTF CMPK1 PALLD XRCC6 SRSF3 SEMA3C TRPS1 ELF3 PSME1 ITGB6 DSC3 CYP1B1 HMOX1 RBM6 PTPN12 HADHA GLUL POMP SPAG9 TPM1 PWP1 TM4SF1 RAD23A DNAJB1 SUPT6H BEST1 RAB7A SBDS USP14 NEDD4L MIA3 YME1L1 UQCRB COX5A NOP16 TFPI DHX15 CHMP4B HINT1 NDUFB6 ANXA5 SRRM2 CXCL2 TAGLN HNRNPAB DDIT4 NUCKS1 YBX3 EEF1A1 SPTSSA CAVIN1 TXNIP SKIL IL32 FNBP1L EIF1AX HSPA1B AKAP12 CCN1 IER2 PNPT1 SRPK1 ILF3 TBX3 GTF2H1 BOD1L1 TPM4 SNX9 LRRFIP1 HLA-B PPDPF NARS1 VEGFA AFDN PRDX1 TMEM165 BAZ2B RAB11FIP1 PCNP CFLAR BZW2 PSMA7 MACF1 MSRB3 PSMB6 ROCK1 KRT8 TMSB4X SF3B2 PDE4B TALDO1 SELENOS DST SH3BGRL3 PTGES3 PARP1 SET ATF3 WDR3 NSA2 NUFIP2 DDX21 DDX18 IRF1 RPL35A PSMC6 LRRC59 SQSTM1 RPS12 MT2A DNAJB11 PLS3 PAPOLA SEC63 COX8A KMT2C KLF4 NDUFAF2 TMED2 HNRNPA3 CCT6A CXCL1 GRPEL1 C8orf33 CDK12 CRYAB DENR KPNB1 SLC25A37 JMJD1C ENO1 SNRPD2 B2M SNRPB2 ILF2 CALM2 UTP11 MORF4L2 HNRNPR C11orf58 ANKRD36C RRBP1 TCEA1 EIF3J SAFB HSPD1 SINHCAF ATF6 EGR1 DNAJC3 SEC61G PDIA4 KDSR SRPRA WDR45B KPNA4 TLN1 EWSR1 OLA1 RDX SSR3 S100A6 RPS27A MT1X TXNRD1 PEBP1 PTP4A1 RPL18 SSRP1 CD164 VDAC1 TCIM LTV1 TOB1 TXLNG NPM1 GLIPR1 SELENOF TNFSF10 MAP3K20 GCC2 EBNA1BP2 NOP53 SRSF2 PPIA CCDC47 TARDBP SDCBP SETX TIMM13 ZFAND6 PRKDC TAF13 MRPL52 CCT4 ESF1 LAMC2 HIF1A CARHSP1 TNFRSF12A NKTR RIF1 NAA15 SPCS1 WEE1 PSMD2 LAMP2 TRMT112 PTMA DKC1 DBI PPIB TXN SRRT THBS1 NAMPT LSM7 LAMA3 GDI2 NUB1 EIF5A MT-ND1 SKP1 DDX27 LMNA HSP90AB1 KRT6B SNRPG ELK3 COXFA4 HSPE1 SEPTIN7 MT-ATP6 MT-ND4L H1-0 HSPB1 SLC12A2 TIMP1 PSMB4 HNRNPD TPM2 USP10 CHI3L1 MEF2A PSMD14 ITGA2 OPTN FOS NUCB2 FYTTD1 TMED9 POLR2L NEDD9 DYNC1LI2 AKR1C3 SMC1A MPHOSPH10 CALD1 RCN1 TNFAIP2 NNMT RAN RPS27L BCCIP LMAN1 TNFAIP3 HNRNPK MT-CO3 GNL2 PSMB2 ERH TUBA1B GNG12 NHP2 NOC3L ATP2A2 MTUS1 MIF SAA1 ZRANB2 SUPT16H RPS5 STIP1 DDX1 ANP32B MYDGF MARCKS GGNBP2 TCP1 NFIB BIRC3 ARL8B H4C3 MT-CO1 CHCHD2 BMS1 HNRNPH1 EFNA1 RSL1D1 CD47 LYAR SARAF PNN SEL1L HDLBP PSME2 NDUFB9 CANX CLU SLPI DHX9 AKAP13 SERF2 ATP5F1B CCT7 CD44 ZFP36L2 RPS26 NOLC1 HNRNPU SNRPB ARL6IP5 SRP72 MMP7 UBQLN1 CALR VPS13C PSMA6 MICOS10 TNIP1 HP1BP3 MRPL20 RPF2 PRNP GTF2F1 NDUFB4 MTHFD2 BUD31 SRSF7 GTF3A PTP4A2 RWDD1 S100A2 IL6ST SLIRP EIF3I CALU MT-CYB GBP2 MRFAP1 LDLR WFDC2 RPL12 KRT17 HLA-E RPS15 CCT5 RPSA ARFGAP3 CAST MT-ND4 YWHAQ YBX1 GAR1 G3BP1 FOSB PSMD11 TMSB10 KRT5 DDX24 HSPA9 NFKB1 ETS1 HYOU1 ENY2 TAF7 STK17A GOLGA2 ATP5MG PCF11 SF3B1 MT-ATP8 ODF2L RSL24D1 VAMP8 NOP56 NDUFC2 FBL PSMB7 ATP1A1 RPL17 PHLDA1 PPP1CB CD46 DHRS7 FOXP1 FAU UQCRH ELF1 RPL28 PSMD12 ID2 ATP5MC2 EIF2S1 SUSD6 MPZL1 U2AF1 PRDX6 PSMB1 PSMC5 SLC39A6 AZGP1 DUSP1 RPL27 TAGLN2 SAP30BP IPO7 GCLM KLF9 SPTBN1 FBXO32 RUVBL1 SPCS3 NUCLEOLIN STC1 SDF2L1 COPS2 PSMD7 CCNL1 PDCD5 ADK SERPINE1 VCP ITGB1 PDLIM5 PAK1IP1 JUND PDIA3 UBL5 SWAP70 UBE2N SLC39A14 AKR1C1 KRR1 DRAP1 EZR RPL35 CHMP2B TSR1 BRIX1 TRIB1 COX6A1 MAP1LC3B DNAJA1 TSC22D1 RAB5A RPS7 KRT19 SPCS2 COX7B GSTO1 KRT14 TCERG1 C1orf21 SEC31A PA2G4 AATF UBE2G2 SEC11C METAP2 ACTN1 UBE3A ZMYND8 BHLHE40 HDAC2 RHOB LGALS3 PGK1 RNF213 PSMD6 PRMT1 BTG2 PDIA6 ALCAM SLC38A1 S100A9 PDCD4 MYC NSRP1 RSRP1 BUD23 CCDC59 CLDN7 EHF CAP1 RBBP6 SSBP1 MAFF CLTC HNRNPF PPP1R12A BTG1 IK CSTB PLIN2 SLC34A2 NOL7 SNU13 ABCF1 CTNNAL1 DNTTIP2 ICAM1 EIF3D DSP CD9 DNAJB6 KLF6 C1QBP PAIP2 ABCE1 NCBP2 CTNNB1 EIF4G2 GPATCH4 CCT8 RPL36AL S100A11 XRN2 G3BP2 TYMP JAK1 HNRNPM DNM1L NDUFA1 ASPH VPS26A LIMS1 MCFD2 PPA1 LAMB3 CD55 AEBP1 PIK3R1 NAA50 SELENOK CACYBP GTPBP4 RNF145 S100A8 SLFN5 PSMD1 EIF3K HNRNPA2B1 RPS29 COL17A1 GNL3 RBMX SESTD1 PNRC1 PTPN11 RUNX1 SNRPF SERBP1 MANF MYL12B ZFP36 PPP2R2A CCT3 ABCF2 USP47 RACK1 COX7A2 FTL MYL12A SNRNP70 NOP58 HSPA1A HMGA1 DNAJC2 MGP SAT1 VMP1 SEC61B MT-CO2 DDX46 HSPA5 RBM17 EIF3M MT1E MT-ND3 HERPUD1 GPX4 NRIP1 MAGOH CHD2 SOX4 KTN1 PUM3 EIF6 ATP5F1A JUN UBE2D3 KRT7 YARS1 TUT7 PSMA5 TPT1
Column: Table_1.XLSX-1-_NM_cluster_markers-Cluster_3_markers
Caption: Mouse pseudotime vs. CR expression. Arrow-of-time mouse pseudotime genes applied to genes expressed in CR cells  Click here for additional data file

Genes (749): FNBP1L ASPH DDX24 ATP5MG AHSA1 TXLNG MKLN1 CXCL8 NIFK MT-CO2 PDCD4 ARHGAP29 CHI3L1 ATP5PD FAM177A1 MT-ND5 CLMP ARF4 H1-0 TARDBP PID1 ITGB1 BTG2 PPA1 DRAM1 NFIC LUM KRT7 ZFP36L2 NDUFB1 GADD45B PPP1R15A CRISPLD2 NOP16 ATP5MC2 CFH IL1R1 PSMD1 NOP56 BACH1 SEPTIN11 C1QBP PDIA3 NOLC1 ATP6V1D SINHCAF RPL12 DNAJB9 UBE2B RPL28 SDC4 EFNA1 SPAG9 AFDN RPS4X NFKB1 HYCC1 MPZL1 CWC22 AKR1C2 AKR1C3 MT-ATP8 DBI RPL36AL RAB2A RAB7A TXN COXFA4 FTH1 PSMA7 MAFF PARP1 SFRP1 ATF3 BRIX1 KRT8 RPS21 RB1CC1 PURB GNAS WAC PTPN11 GPBP1 SET NSA2 CHIC2 COL4A1 TSC22D1 MORF4L2 UBE2H UBE2D3 TCIM PLAUR CLU FSTL1 ITGAV SERPING1 SLC12A2 LMNA RBM8A MESD BNIP2 S100A10 MGP PDS5B FAM3C UQCRQ COX5B VIM MRPL33 RPS14 NDUFA6 CHMP2A HSPA5 SON PTTG1IP HSPB1 SERBP1 HNRNPK ADK SRP72 RAB8B KRT18 S100A14 RPS3A TCEAL9 DNAJC8 RPL32 COX8A SLC39A14 BOD1L1 CEBPD RAB5A AKIRIN1 NOP14 SH3BGRL3 TNFSF10 HMOX1 VDAC1 IRF1 RHOQ NUDC FBXO32 COQ10B ALCAM TAOK1 HEXIM1 CMSS1 RAN FKBP5 TRIP12 SQSTM1 PLIN2 ANKRD12 C11orf96 CD47 AZGP1 HEBP2 SPINT2 SPTSSA TOMM7 EEF1D CALM1 CTBP2 ANKRD36C PABPC1 PTP4A1 PTPRE CREB5 PSMD6 CD55 SPART COX6B1 DUSP1 RBPJ PRDM2 PPIL4 NEDD9 NDUFB2 TAC1 CLTA RAD50 AKAP9 NDUFC1 COX4I1 AHI1 TKT MCFD2 MED13 ATP5PF S100A6 SLPI ANKLE2 KDSR CTSB EZR CREG1 MYL12A ZMYND8 RAB11FIP1 SRGAP1 ATP6AP2 SRSF11 REEP5 GLS RPL37 ENO1 FER FNBP4 IL6ST MEDAG SOX9 SNU13 MMP12 ZBTB38 TIMP1 CDH11 CARHSP1 PRDX6 CTSL SWAP70 MYH9 UBE2Z SMARCA1 PEA15 HNRNPU RPS8 SERPINE1 C6orf62 FRMD4A PHLDA1 EMP3 AKR1C1 ABL2 RSL1D1 PALLD SEC62 VAPA PMAIP1 EDF1 COL6A2 CCL2 RAB21 HP1BP3 THRAP3 ECPAS SAFB2 HSPD1 RBMS1 RAP1B MTHFD2 HNRNPC SERP1 CAVIN1 SEC63 HDLBP TGIF1 RPS24 AKAP13 PIK3C2A ACTN4 COL14A1 ATP6V0A1 MYL12B CUL1 HSPA4 PPDPF B4GALT1 NUB1 PAPPA MACROH2A1 YPEL2 MT1X EEF1A1 C9orf78 ELK3 ZEB2 FKBP1A IER2 TANK PEAK1 TMSB10 SSR4 EMP1 HSPA9 FGFR1 SYNE2 AKAP12 MORC3 CD46 NRIP1 SMC5 S100A16 BMERB1 MAP4K5 MMP7 DNAJB11 CSTB EHF CCDC80 MACF1 NID1 PIK3R1 RPL18A RPL34 LAMC1 DDX21 GSPT1 CD9 SEMA6A PDGFRA PPIA ITSN2 LAMB1 MAP7 UFM1 ATP1B1 THAP2 COPS2 IQGAP1 SOX4 BNIP3 HLA-C IL32 BCAP29 HSPA1A PRKAR1A THBS1 YARS1 RPS28 AFF4 FNDC3A MAP3K20 FTL PERP ARPC2 HNRNPA0 SNRPB METAP2 PRNP RPS9 ODF2L SAT1 ITGA2 CD2AP ETS1 HERPUD1 RPS6 CYP1B1 TXNRD1 RNF149 TBC1D15 TNFAIP2 CEP350 TMED5 STIP1 CHMP4B H1-4 KRT19 EIF1B INHBA MMP2 AATF EEA1 ATP5ME ATP13A3 NOP53 TRIP11 SNRPD1 ITSN1 ENAH KLF10 NAP1L1 YBX1 CD44 LIF SELENOK IER3 GBP2 HIF1A TPP2 SLFN5 CMPK1 PFDN2 IFITM3 TNFAIP6 PTGS2 NOC3L FAT1 KMT2C FIP1L1 CCDC93 GIGYF2 CDC42SE1 SMARCE1 GTPBP4 SNRPD2 APLP2 RPS12 H1-2 UTP3 TRA2B AEBP1 DNAJB1 CCDC47 TPM3 BTG3 PGM3 RPL8 SEC11A PSME1 TRIB1 BEST1 MAP4K4 CCT2 RHOB ELOB SUB1 SNRPB2 NAMPT CD63 ZFAND6 HMGA1 RPS18 TAPBP MT-ATP6 MYOF RPLP1 RPL27A PTPN1 ACSL4 USP47 MYO1B PTPN2 FMNL2 ACTG1 PAWR LIMA1 EIF3A SERPINE2 SELENOS TCEA1 RASA2 WNK1 UQCRB TAF7 CFLAR NKTR RPL37A COL4A2 MYL6 ARL6IP5 RPLP2 ZNF638 GADD45GIP1 C1S USP53 GSTO1 PRRX1 PATJ HLA-A NAA50 G3BP1 EDNRB CALCOCO2 PTRH2 NCOA7 NFIB ATP6V1E1 RPL41 SERINC1 MT-ND4 RPS19 CIRSR ANKRD28 MAP1B DDX18 IFNAR1 RAB1A RPL10A CLDN4 MYDGF SPCS1 ATP2A2 MT-CO1 TMED2 COX7A2 PRPF38B XRCC5 COX17 PLPP3 FGF7 MAPK6 PNPLA8 RPLP0 MIF RPS27L HYOU1 PNO1 MT-ND3 ITGB6 DCN RPL3 ARID4B FYTTD1 RPL36 NRP1 LIMS1 RCN1 HIVEP2 PSAP MT-ND1 SAMD8 RAB10 EPCAM TES IPO5 QKI WDR43 MTUS1 ARL8B NBPF10 LUC7L ATP5F1E CLEC2B CXCL1 IWS1 RNF10 RPL29 SSR2 BUD31 ASAP1 CYCS MMP3 C1R BICC1 MIA3 MEF2A CEBPB TPM4 LDLR KDM6B CHD9 BASP1 CCAR1 SLC7A2 MT-CYB CALM2 ARFGAP3 ACTN1 CLDN7 EIF4G3 MYO6 LUC7L3 APOD TIMM17A HSP90AA1 HDGF RPL39 PLK2 CHMP1B COX6C LDHA SMNDC1 HLA-B RND3 UTP11 WBP11 CSNK1A1 SAA2 DNAJA2 DST TRPS1 CREM ELF3 SNRPD3 ANP32A TAGLN2 SLC38A1 MT-ND4L TACSTD2 GHITM BIRC3 THBS2 EPRS1 VPS26A TAF1D PPIB HNRNPH3 DSTN RPL13 RPL36A MIS18BP1 TTC17 BNIP3L ZFP36 POLR2L SNX9 MBNL1 CCT8 ARMCX3 SNRNP27 ADAMTS1 KLF6 RPS29 WEE1 RSPO3 GNL2 BRD2 ARID5B CNBP LAMP2 TPM1 PDPN RNF213 APP HES1 BDP1 CXCL3 SLC4A7 RPL31 PRDM1 VAMP8 GFPT1 SAA1 GPATCH4 PDE4DIP TMF1 S100A8 PKM BZW1 MT-CO3 ADAMTS4 ADAM17 WFDC2 PGK1 MGST1 ZFR HMGN1 SVIL LYAR RALBP1 FDCSP ABI3BP LGALS1 TSPYL2 LTV1 COX6A1 PSMB7 GEM DAB2 ATP1B3 PRP4K SF3B2 MT-ND6 SMARCA2 RAI14 LAMB3 ATP2B1 HOOK3 DNAJC3 MRPL32 TOP1 CANX PTMA CALU ATP6V1C1 HSP90B1 PCM1 UAP1 MRPL44 PITPNB LTF SLC25A37 H2AZ1 FOXO3 EIF4H HNRNPAB NUPR1 CXCL2 OSBPL8 RPL14 NCBP2 LPP SELENOM MT-ND2 CCDC186 TMEM165 NFKBIZ EIF1AX EID1 DHX15 DAP3 MMP14 RPL30 BAZ2B PHF10 CBX3 S100A9 ACTB RARRES1 U2AF1 PAXBP1 GINM1 TERF2IP EGFR SRP54 SEC61B TNFRSF12A TAF13 MMP10 RSF1 UGDH MT2A C11orf58 COL1A2 RAD23A TTC1 OST4 TLN1 REL RPS3 VEGFA EGR1 SAV1 MCL1 VCAN IL6 MRFAP1 DSP RPS2 USP14 BHLHE40 BAZ1B SDCBP EFNB2 FST NR4A2 HGF ELL2 FBXO9 DYNC1LI2 ANXA5 LAPTM4A MFSD2A TM4SF1 CYLD UGP2 TNPO1
Column: Table_1.XLSX-1-_NM_cluster_markers-Cluster_4_markers
Caption: Mouse pseudotime vs. CR expression. Arrow-of-time mouse pseudotime genes applied to genes expressed in CR cells  Click here for additional data file

Genes (893): MYO6 IK RPS8 RPL4 NAP1L1 SLC25A3 ITPR2 RBM6 CEP170 PHF3 RAB31 XRCC6 DSP EIF5B NEDD9 PAWR ATP5MK ROCK1 AFDN ACTN1 C6orf62 SOD1 UBE2K ETF1 PFDN5 PARP1 TRA2A CALD1 RPL18A ATF7IP LAMB3 BTF3 CCSER2 RPS15 GNL3 RPLP0 RAN YWHAZ NCOA7 DBI PRP4K WDR45B MTHFD2 CD68 RPL35A AHNAK GNAS PARP8 SUPT5H KLF10 FBL PPIG BTG1 LAPTM5 NPM1 DUSP1 QKI VDAC1 NHP2 CAMLG KAT6B RPL3 FTH1 PA2G4 YARS1 MANF RPS24 TTC1 SMCHD1 EIF3E CALM2 BBX CCDC47 DDX46 PERP WSB1 SERBP1 SYAP1 KLHL24 RAB11FIP1 FNBP1 SARAF LMAN1 HNRNPUL1 RBM3 TRIP12 RPL12 SEPTIN7 UBB IFRD1 HNRNPM TTC3 IL32 SOX4 FYN USP34 TXNL1 GTPBP4 TIMP1 SVIL PMAIP1 HERPUD1 CAST U2SURP CD46 AUP1 ENAH SYNCRIP RANBP2 TMSB4X ACADVL SLC25A6 FYB1 CYTIP RACK1 SNX9 MSN RABEP1 MXD1 RESF1 ADK PLIN2 DDX27 UQCRQ CD164 SETD5 IER2 HMGN2 NDUFB9 CLU NUB1 AK2 PSMB3 GDI2 RPL26 DDX24 ATP5MJ TKT SMAP2 TSC22D3 MAFF CD44 TMEM165 CD55 EIF3D CNBP SLIRP PSMD1 S100A10 TPM1 RNF19A YWHAG RPL10A AHR SMNDC1 PNRC1 HSPA1B G3BP1 CREBBP VMP1 BTG3 PDIA6 SEC61G VAMP8 ANXA5 RPL36A CLIC1 PPIA PTGER4 CHMP2B ACSL3 SRSF3 CCN1 C5AR1 JUN EIF3H CHD4 ATP6V0E1 RPL11 SDC4 NNMT ELK3 RPS2 SQSTM1 NFKBIZ S100A11 MACROH2A1 SRSF5 NFIC YBX1 ARPC2 MBNL1 RPL7L1 TPM4 RPS10 PLK3 CEBPZ CDC42 ICAM1 SRRM1 TYROBP AZGP1 ID2 NBPF10 CLTA CCL3 TMA7 EEF2 PPP2R5C CD53 IER3 ZNF326 HYOU1 ACTR3 LDHB LRRFIP1 BCCIP SNRPE PPP2R2A NACA FDCSP CD300E AKAP9 RSL1D1 YWHAQ LRRC59 SRGN USP53 PKM ROCK2 ARPC5 SNX3 TOMM7 RPL9 PPIB CSGALNACT2 ERRFI1 PDCD5 FBXO32 CDKN1A DDIT4 ZFP36L1 NIFK KTN1 MGST1 RPL41 GCLM HNRNPF SEC62 RAC1 PTGES3 KRT18 CD69 POMP KLF4 ROMO1 NOL7 RAP1A LPP ABL2 PFDN2 PSPC1 RPL37 AKAP12 SWAP70 ASH1L CCT2 FBXO9 SINHCAF STAU1 SLU7 SREK1 DST TM4SF1 CCL4 TPM3 SLC38A2 COX4I1 PTPRC FOSB RAB10 COPB1 CTNNB1 TCEA1 IQGAP1 TPT1 NUPR1 RPS19 PABPC1 TFPI EIF2S2 CAPZB SUB1 PSAP SPINT2 CDC42SE1 RPL22L1 ATF4 CLIP1 SKP1 PNO1 EIF3J PGK1 FKBP5 RPL23A CASP4 MCFD2 TNPO1 SF3B1 SEC14L1 PPP1R12A NRDC TM9SF3 MPHOSPH10 KLF6 UBE2L3 SLMAP GPATCH4 RAB5A KPNA4 CREM TARS1 CFLAR CCNL1 TGFBI TPR KRT8 ARID4B SLA MT2A CYP1B1 WNK1 MYO1B S100A14 STIP1 TCEAL4 JAK1 ECPAS ELL2 B2M NOP58 COX7C TXNRD1 SP100 FOXP1 ZKSCAN1 RPL6 CCDC186 UBC HNRNPH3 RGS2 MYOF KRT7 PRDM2 PSMA7 STAG2 NAA15 SETD2 FTL RB1CC1 XRCC5 VIM SYNE2 HSPE1 GPBP1 BRD2 ANXA2 CD9 HMGN1 CLIC4 PSME4 SERP1 MIA3 DRAP1 ATP5MC2 SMS PSMC3 CBX3 MT-CO1 GNG12 AKR1C3 TCIM IFI16 PNN TMCO1 TMEM258 ITGA2 IFITM3 PSME2 PSMD11 ZBTB38 SETX SDCBP KMT2E MT-ND4L BHLHE40 OGA NBN PICALM NUCB2 WWTR1 SELENOM OSBPL8 CCL2 MPZL1 RPS5 PPA1 CCT3 PTMS RAD50 ELF3 RANBP1 RPL15 HMOX1 PLPP3 PSMD12 MT-ND4 SOX9 DIAPH1 ENY2 MT-ND5 SMARCA5 TBCA DENR CYLD COX8A BAZ2B SRP14 AKR1C1 SF3B2 RALBP1 VAPA HSPB1 RPS13 BPTF NKTR USP47 N4BP2L2 NCOR1 CACYBP LUC7L TCP1 ATP2A2 CLINT1 SAA2 GGNBP2 GLUL EIF4B AHI1 SPAG9 SPTSSA PUM3 GSTP1 BEST1 PRRC2C WEE1 THRAP3 LAPTM4A CHD9 MYH9 RBM25 AIMP1 EEF1D EIF2S1 BCLAF1 BIRC3 LDHA ANXA1 FCER1G TNRC6B SSBP1 STAT3 RAD23B EMP3 TERF2IP RPS27L ANKRD36C RPLP1 BDP1 SLC2A3 SNRPG SYTL3 CLDN7 RAB1A GLS PIK3R1 RPL36 DNAJC3 WBP11 STK17A RO60 SNRPF MT-CO2 ANKRD12 RBBP7 TAF13 SMARCA2 PHIP NUDC NOP56 RAB7A RCN1 BMS1 RPL29 PPM1G APP LDLR TNFSF10 ETS1 KMT2C COXFA4 ITSN2 UBA52 HDGF CMTM6 CTSB DDX1 H2AZ1 YBX3 ACTR2 SERPINE1 ARHGAP29 RPS3A CARHSP1 RPS9 CXCL1 CCDC50 RASGEF1B TMED2 DUSP6 SRSF7 RPS21 NDUFB4 NEMF TXNIP HMGB2 NFIB ITGB6 MPHOSPH8 COX6B1 EHF MATR3 TNFAIP2 RLF ZC3H11A ODF2L RSL24D1 NDUFS5 TACSTD2 TMEM50A GSTO1 HLA-B SMC5 ACSL4 CD74 RPS18 RTN4 MMP7 HDLBP TOMM20 TCERG1 VCP TAF1D ILF2 TOP1 TOB1 UBE2G2 USP14 USP16 HSBP1 RGS1 TSC22D1 KRT19 ZFC3H1 RNF213 MGP HSPA9 ZFP36L2 CWC25 RPL39 EIF4G3 COX6A1 RBBP6 EIF5 ACTG1 IPO7 PSMB1 DNAJC7 SH3KBP1 RPL38 SPCS1 ZMYND8 HEBP2 GADD45B TUBA1C EIF2S3 CD2 PRELID1 EIF3K CDC5L RHOB HES1 MT-ATP6 NR4A2 MMP14 HSPH1 PSME1 CSTB CD58 DSTN CD7 TRPS1 GHITM EIF3A TCF25 VPS26A S100A6 MICOS10 SNW1 RPL18 CLK1 RPS26 TSPYL2 FNBP1L SCAF11 NARS1 EIF5A CHI3L1 STK17B ATP5F1E PRDX1 LCP1 APEX1 ANKLE2 HADHA UBE3A SLC25A37 MT-ATP8 RILPL2 PPP4R2 RPF2 CCT5 UQCRH NRIP1 RPL23 COPS2 CDV3 DDX3X GCC2 TNIP1 CHD1 MTUS1 SNRNP27 PSMB7 TXN ZNF638 NDUFA6 PTTG1IP SAFB PARK7 SLC12A2 PLK2 CFL1 BRD4 MYDGF ST13 UBE2B WDR43 FNBP4 YES1 RNPS1 TSC22D2 HNRNPK MORF4L2 ZFAND6 WFDC2 SLC16A10 MYL12A HIF1A RND3 MAP1B SNRPD1 ATP5ME CCT4 MT1E RPS6 IL7R CALM1 ILF3 GPX4 METAP2 U2AF1 UBE2H ZNF706 EVI2B ZC3H13 LSM14A ITGB1 NASP CLDN4 DNAJB11 WAPL PTP4A2 MIF SAA1 CCAR1 FAM177A1 NIPBL ATP5F1A RBM5 TNFAIP3 FAU RPL10 EEF1B2 CAPN2 TUT4 PITPNB CXCR4 PTPRE TAF7 FXR1 RPL8 H1-0 ATP1B3 PHLDA1 NUCLEOLIN KPNB1 RBM28 IFNGR1 ARL4C PSMD14 BAZ1A YY1 RPL19 CMPK1 SAV1 DDX21 COPS9 MT-ND3 GPR183 RBMX PEA15 PEBP1 YWHAE TAGLN2 RPL27A ATP5MF RIF1 FAM50A CWC15 EBNA1BP2 MAP7 TBX3 BRD8 CXCL3 SNRPD2 HNRNPA1 EMP1 MYL6 GOLGB1 HNRNPAB ASPH ENO1 MT1X SPTBN1 NSA2 RPL37A POLR2L LTF KIAA1217 EPRS1 EIF3M GPATCH2L GNG5 HSPA8 ELF1 ITM2B SAP30BP PDAP1 EPS8 SAMSN1 DDX18 RPS27A NFE2L1 OLA1 JUND CTSL PCM1 RPL7A TIAL1 CD96 HSPD1 COX6C MMP19 USP48 AKR1B1 IL1B GOLGA2 CSDE1 LARS1 WIPF1 BOD1L1 S100A13 HP1BP3 PDLIM5 XRN2 RPS7 SOD2 DCP2 SRPK1 RAB14 AKAP13 PSMA4 HNRNPA3 SFRP1 DAP3 ZRANB2 VEGFA CCDC88A STK4 SRSF4 RAI14 SPTY2D1 HLA-E DNAJC2 TAF15 RRBP1 RNF149 RPL7 TAX1BP1 TNFRSF12A HNRNPD CD59 RPS27 HSPA4 HMGA1 CNN3 ATP1A1 GADD45GIP1 SSR3 PPP4R3A DAB2 ZFP36 CHMP2A CTNNA1 NSRP1 TRIO MAGT1 JAML HNRNPH1 ARID4A GNL2 OCIAD1 ATP5PD RPL22 PDCD4 RPL5 S100A16 EWSR1 DYNLL1 CDK11B LUC7L3 LAMP2 TIPARP TPI1 SSR4 TAOK3 CEBPD THBS1 EPCAM MAP3K8 CDC50A PAK2 S100A9 CHORDC1 NAP1L4 RBMS1 SLC3A2 NFE2L2 NOP10 SLPI BRWD1 ATP1B1 PTMA TUBB VPS13C PPFIA1 PSMA3 RARRES1 OPTN RPL17 CLEC2B CD47
Column: Table_1.XLSX-1-_NM_cluster_markers-Cluster_5_markers
Caption: Mouse pseudotime vs. CR expression. Arrow-of-time mouse pseudotime genes applied to genes expressed in CR cells  Click here for additional data file

Paper: PMC7227401 (part 1 of 5)
